Paper: PMC11535329
Source: Rummagene, which extracts columns of genes from supplementary tables. Genes are given as human symbols even where the study used another organism, and not in the table's order.

Column: 41598_2024_Article_78593.nxml-Table_2-Gene
Genes (8): TPCN2, APOLD1, BLK, INPP5B, ELF1, FHL3, STIM1, B3GALT6

Column: 41598_2024_78593_MOESM3_ESM.xlsx-Sheet1-Supplementary_Table_3_SMR_and_HEIDI_analysis_of_susceptibility_genes_for_SLE
Genes (866): HSD17B11, ERAP1, SYDE1, DAGLB, SLC41A3, DUS3L, CAMTA2, PDZD8, CDC7, USP36, ST3GAL5, FTSJ3, EIF2A, UNC45A, PXYLP1, IMMP2L, EPHA4, PVRIG, ZNF486, RPL9, BROX, LRRC7, FZD6, CENPK, NUP85, REG4, POLR1D, STAP1, MT1F, SAMD12, SDHAF3, LACC1, TSNARE1, LGALS3, SGSH, GCAT, NSG1, DHFR, CPNE8, ATP1B1, PI4K2B, HECTD2, PTPN18, SENP7, ITGB3BP, B3GALT6, ERAP2, EGLN3, ZNF266, MANBA, GIMAP4, NMRK1, TMEM204, HSD17B13, XBP1, ATP23, CTSL, TMEM101, HEATR6, TTLL12, PCP2, ACOT4, TSPAN33, DBNDD1, ZNF577, GET1, B4GALT1, PLEC, AMIGO1, ZNF548, UBASH3A, PDCD6IP, WDR45B, FRMD4B, PSRC1, EMB, GSTP1, CRYZ, MRPL21, SYCP3, CMTM8, TAS2R14, GSTM4, SH3YL1, MSH3, VWDE, GOLM1, GCC2, FAM43A, MXRA7, FAHD1, IFNLR1, NBEA, COG6, PILRA, SCAPER, GYPE, DENND10, TMEM121, LRR1, UTS2, CPA5, GRAMD1A, VSTM4, CEACAM21, CCDC14, POFUT2, HDLBP, MYT1L, MCM8, MAPK8IP1, TLK1, EIF2AK4, U2AF1L4, SNX11, ZNF100, C1QL3, CPNE1, TMC6, ZGRF1, DCPS, ACTR5, NAXD, TDG, DPP9, SERPINF1, BCAS4, MUC20, HERC2, NEIL2, MRE11, SLITRK5, ZNF544, ST6GALNAC1, KIF16B, ATP8A1, SESTD1, SLC7A8, ENDOG, MCC, PGPEP1, ASL, SHMT1, MTUS1, MAP10, COL6A2, SUMF1, ZNF135, FN3KRP, HSDL2, ITGA1, CCDC180, ZFP82, RBMS2, MRPL39, HS3ST3A1, CLIC4, POGLUT3, NEDD4L, ORMDL3, PXDN, LPAR3, THEMIS2, RNF175, RGS2, CHPT1, FHL3, NEDD1, IGHMBP2, IP6K2, FHIT, HSD17B12, PAX8, DHX32, HEBP1, SNAI3, ST6GALNAC2, TRIOBP, CARS2, CHST15, ZNF496, NUTM2G, PNPLA7, NFX1, PANX1, RNF167, RPL12, SIRPG, MGST3, HIVEP3, MSH2, NDUFA12, RBM43, CDK5R1, SEC23B, ZNF492, ISM1, SAT2, GLIPR1L2, PARP15, SETD9, SLC5A11, ARL17B, NPIPA1, DENND3, CMBL, SAMM50, PGF, CPT1B, CASP8, COX7A2L, ACAD9, SLC25A24, GRAMD4, F5, PSPH, NBPF3, RAD51C, ZSCAN25, AACS, APOBEC3H, SLC25A41, VAV2, ME3, TUFM, ENTPD5, ATG14, GSDMB, PPDPF, CDC16, NLRP2, DDX59, CMTM3, ZC3HAV1, FIGNL1, SYNM, IL23R, PM20D1, ZNG1A, KIAA0930, B4GALT4, ZNF415, LONRF2, SETD4, ZNF793, SLFN5, BEND5, CTSF, IRAG2, ACVR2B, LARS1, OR10G2, WDR81, ZCCHC14, CARHSP1, RPL37A, MYO16, ZNF497, IQCN, TLR1, RBM11, BIN1, SYNPO2, PSAT1, DNAI3, H6PD, CPNE2, FADS1, CFAP97, TSGA10, GSDMA, ALS2, RAC1, NAPRT, RCBTB1, PLEKHA8, LRRC8D, NT5C3B, DARS1, DIP2A, CLTCL1, JAM3, STX19, OR4E1, TTC3, WDR41, BLK, SYDE2, SFXN4, NBL1, TMTC4, DRC8, B4GALNT3, CMTM7, S100B, BLOC1S2, ST6GALNAC3, FAN1, RCAN3, CSTB, SLC19A1, PLA2G4C, FCRL2, ARHGAP21, SLC20A1, XKR8, IQCB1, PSTPIP1, LRRIQ3, ARHGEF10, PTER, TIMM10, MAN1A2, THNSL2, SUOX, HADHB, SPATA32, BRAP, DOCK3, MARS2, ZNF502, P2RX7, CA6, STOX1, CD84, CYP2B6, TTC32, NLE1, TBC1D2B, UNC45B, KIF3A, ZNF879, TPRA1, MME, APOLD1, GYPC, COQ5, FTCDNL1, LY75, SLC71A2, ANK3, MINDY2, BLMH, ATP6V1D, SNX7, CCDC134, TTC19, RWDD2B, RPL36AL, SCAMP5, POFUT3, ABCC5, DRICH1, GNG8, SDR39U1, GLE1, ZNF787, INF2, SLC25A3, CYP2D6, ERN1, AGL, MTMR6, FSTL4, CTSW, ATP1B2, TAS2R13, C11orf21, VASH1, CAND2, SLC2A9, USP33, GJB6, ESYT2, ADAM10, TMOD1, AASS, BEGAIN, LDLRAP1, OCEL1, AGA, ALDH9A1, CHI3L2, SECISBP2L, RETREG1, ANKRD36B, HLCS, ZNF772, ADCY7, DCT, PARP1, CBLN3, SPRN, CARD8, GSTT1, NCOA4, NPAT, NMT2, ZNF215, CAT, TBKBP1, CPTP, TMPO, TAS2R5, FCGBP, SLC13A4, FBLN5, KBTBD11, USP53, PRMT2, BANF1, ANKS6, EXTL2, CATSPERG, NPRL3, KRT73, SP140L, LRATD2, PIGP, SIRPB1, YBEY, XYLB, POLI, RDH13, TOMM7, STIM1, H1-0, CSGALNACT1, KDM6B, CBR3, DDX1, LIMS2, ST7L, HIBADH, WRN, CDCA7L, LARP4, SLC68A1, SPRYD4, PROZ, JHY, IFIT5, COG5, ELF1, KIF26A, ABO, TGFB1I1, SLC35F3, CD59, MTNAP1, ADORA2B, ARL14EP, GPR160, ANAPC13, ZNF528, SPMIP8, SPATA20, TMPRSS3, NPIPA5, CYP4F12, TAS1R3, RBBP5, CD53, LSS, IMMT, PTPRN2, MEGF9, TMEM50B, TMEM80, FGFR2, TNFRSF9, RBM48, NCAPD2, DNLZ, ITIH4, NF2, PDE1B, PPWD1, TYW1B, ZNF783, RPS27L, ARFIP1, TNFRSF18, GOSR2, NAPB, DGKQ, KLF5, UNC50, TOGARAM2, MYOM2, NCF2, DCTN5, GRB10, MAPDA, RBM44, HELLS, HSD17B14, RMDN1, BCAS1, TRAPPC4, PRH1, CATSPERB, LRRC37A, CCZ1B, ARL9, XRCC2, PDE5A, ZNF257, USP39, POMZP3, VCF1, KLHL6, LRRC56, DZIP3, IRS1, ZFP90, MGST2, DCXR, SLC25A51, TMEM230, COPG2, CDO1, ZNF578, DECR2, GSTM1, NUDT2, OGFOD3, NXPE3, MTSS1, EVI2A, GBP3, ATG7, DEMA1, ARHGEF19, C5orf63, XPNPEP3, NR1D1, ERCC6L2, TYSND1, MORN3, CENPC, MKRN1, ITGB7, DNAAF11, NEDD4, TMCC2, EEF1AKMT3, WARS1, TNNT3, PAPSS1, CPSF1, SIRAL2, CTSK, CD302, CBR1, CDK10, LMTK2, NMI, TMTC3, ZNF470, DISC1, PPP1R21, CAPS, LSG1, NPHP3, ZNF232, B3GALNT2, VXN, ACCS, MYCBPAP, HAGH, SURF1, ZNF429, WWC1, SLC25A29, TPD52, CCT8, FREM3, TPM2, MYRFL, ROR2, FAM241A, PTGIR, C9orf78, LCLAT1, NME1, C10orf143, PYROXD1, SYTL2, FECH, HAUS4, NTSR1, HEATR3, NEB, SERPINF2, SWAP70, ACSM1, LIPC, TNKS2, UPB1, DDRGK1, ALDH3A2, FSBP, PLGRKT, PGAP6, FBXO25, RPS9, C2orf81, ZNHIT6, GNPTAB, IRF6, RPS26, SMDT1, THRA, PTTG1IP, FGL2, GLRX5, GSTM3, TAF1D, JAML, RNASEK, SLC22A31, PRORP, TBCD, SNAPC5, SPON1, NAAA, KIAA0513, UTP25, KCTD12, CFL2, SERPINE2, C9orf72, UPF3A, HKDC1, ARRDC4, NSMCE1, ITPRIP, ZDHHC4, NSUN2, NOS2, PTGR3, FMNL3, TADA1, HTR6, NAA60, ATF6, NAGA, FN3K, CCSAP, DCLRE1B, XKR9, YEATS4, HILPDA, NAGK, TAFA1, RNASE6, PCYOX1L, NINJ2, BIVM, STON1, FLYWCH1, MRPL40, COL18A1, RNF187, ADARB2, ABHD18, B3GNT3, SERPINB8, SIGLEC12, CLHC1, ELP5, CCSER2, RSPH10B, ACTA2, PAK1, MRPL53, SNX25, XRRA1, TIMM22, OR2AE1, NPIPA2, DNAJC15, TMEM120A, CLNS1A, CAPN8, LIAT1, SNPH, SRXN1, CANT1, CTSB, CD101, AFAP1, TVP23B, EEF1AKMT2, HYCC1, SPAG7, ADAMTS6, CNKSR1, HTR2B, TPCN2, CUBN, COA1, KRABD5, FCRL1, EFHB, SMIM19, CEP170B, GIMAP1, TRIM66, BDH2, FMN1, PAAF1, USP6NL, SUSD2, TIMP2, WDSUB1, CAST, MT1X, RCSD1, PSD4, ZNF780A, GRHPR, SRGAP2C, NTPCR, PDGFB, ULK3, PCGF3, DACT3, PRKG2, SMTNL1, SPAG1, AOPEP, ULK4, ZNF554, CFAP91, GGACT, ZNF749, SCD5, MPPED2, ATP8A2, ARL11, RPS28, ITGA2, TNK1, SNX19, CASP7, ZBTB1, LXN, BRD7, ZNF589, MS4A6A, DR1, RAB24, AIM2, PKIA, SUMF2, CCT3, GPD1L, NUDT18, NCF4, TSFM, PPFIBP2, NIPSNAP3A, TRIM4, RAB15, MPZL3, PMS2, RBM15B, KRTCAP3, NINL, PLD6, NR2F6, SLC12A7, ZSCAN18, SLC7A1, PDXK, CYB5R3, TTC39B, CDC42BPA, METTL27, FLCN, ABHD16B, MMRN1, EBPL, BRD3OS, UACA, TXNRD1, CKAP2, ZNF718, PLEKHH2, HECW2, INPP5B, URB1, A1BG, DAP, ATP13A4, SNRNP25, RGS12, PASK, MAN2C1, INPP4B, TP53INP2, ISCA2, AGAP6, MPZL2, MLKL, ZNF337, NUDT13, ADA, OSBPL6, GSKIP, MRPL42, ENTPD1, PLEKHG5, ANKRD28, SHISA2, RAD54B, REP15, COX14, PRB3, SPATC1L, RRP7A, CCDC66, ADI1, DENND2B, PPM1M, DCAF4, EFCAB13, HK2, PNP, TTC21A, TAMM41, TRIM65, RTL6, COL6A1, ZNF154, SARDH, CDR2, KLHL42, ZNF132, MASTL, RPS3A, TYW2, CASP9, DNAJB7, PDE4A, PLEKHA1, ADPRM, ADCK1, NPC2, GPR180, DPY19L2, RPA2, OSGEP, MTMR10, SOWAHC, DDX11, LRRC27, TSTD1, GIGYF1, TAGLN, TMEM220, PNKP, GBP4, ANXA6
